Source: Rummagene, which extracts columns of genes from supplementary tables. Genes are given as human symbols even where the study used another organism, and not in the table's order.

Genes (86): ACTN2, AIM2, ARHGAP10, ATP5PO, BANP, BCL3, BMP4, BRK1, BRSK1, BUB1B, C8B, CAMK1, CAV1, CCM2, CCNB1, CD40LG, CHRNA6, CNTN2, CUL2, DAZ4, DOCK4, EMC4, FZD9, GJD2, H4C5, HAMP, HSD3B7, IL17RC, ISG15, KDM2B, LAMTOR1, MAML2, MAP3K13, MAPK1, METTL14, MKKS, MNS1, MTDH, MYDGF, NECAB2, NLRP2, NOD2, NR1H2, NRXN1, PFKM, PIK3C3, PIN1, PML, POR, PRKAR1A, PRNP, PSMD3, PSPC1, RAB29, RAD54L, RASIP1, RELN, RGR, RNF31, RPA1, RPL14, RSF1, SEMA3G, SETDB2, SLC30A10, SLC39A10, SMARCD3, SMC1A, SOCS1, SOD2, SOX9, SPOCK3, SPRTN, TCIM, TMF1, TMSB4X, TRPV4, TSHZ3, UGT1A9, USP9X, VGLL1, VPS37B, VSIR, WDR11, WNT3A, WNT9B
Column: bt-30-1-98-supple2.xlsx-GO_BP-Unnamed_1061

Genes (87): A4GALT, ABCF3, ADTRP, AP3D1, ARFGAP1, ATP6V1A, BCL2, C19orf12, C8G, CAPG, CAPN3, CASK, CD33, CD44, CEP295, CHRNA9, CTR9, CUBN, CUL1, DLG5, DOT1L, ERI1, FERRY3, FGFRL1, GALR2, GPBP1L1, H4C13, HASPIN, HDAC9, HES7, HJURP, HS6ST1, IFT57, IRS2, JAM3, KATNBL1, KCTD17, KLK7, LIME1, LIMS2, MAPK10, MAPK3, MYLK3, MZB1, NAV3, NIPAL3, NOD2, PAK5, PARD3, PC, PEG3, PIH1D1, PIK3CA, PITX3, PKN1, PLA2G6, POU4F2, PPA1, PSMB2, PSMB5, PTGIR, PTN, PTPN5, PTPRC, PUS7, RBM10, RGS1, RPA2, RPS7, SERPINA6, SLC11A1, SLC4A2, SMO, SORL1, SOX10, SPTBN4, TBCD, TERF1, TIMELESS, TINAGL1, TNF, TRIAP1, ULK4, VAV1, VPS35, WNT3A, WT1
Column: bt-30-1-98-supple2.xlsx-GO_BP-Unnamed_1062

Genes (90): ABCB4, ACER3, ARFGAP1, ARHGEF2, BCAR3, BCL10, BMP5, BRINP2, C9, CAPN2, CARTPT, CAV3, CHD8, CLTRN, DYSF, EFCAB7, EIF3A, FBXO31, FCHSD1, GNG12, GORAB, H4C14, HDAC10, HPS4, IL27RA, IQGAP1, KCNK17, KDM5C, L3MBTL3, LGMN, MAGOHB, MICALL2, NDFIP2, NKX3-2, PAK1IP1, PARP16, PDGFC, PHACTR4, PHIP, PIK3CB, PKM, PMEPA1, PNMT, PNPLA3, POU3F2, PPARA, PPP5C, PRKAA2, PRKAR1B, PRKD1, PSMB3, PSMD13, RAB25, RDX, RGS2, RNASEL, RP1L1, RPA3, RPS8, RSPO3, SCIN, SEMA4A, SEMA7A, SESN2, SETDB2, SFRP1, SHISA5, SIRPG, SIRT7, SIX4, SMURF1, SNAI1, SOCS5, SOX11, SOX2, SPPL2A, TBX6, TCAF1, TERF2, TMPRSS15, TNFAIP1, TNFAIP3, TRIM34, TTBK1, VAMP8, VAV2, VPS35, WDPCP, XBP1, ZFAND2A
Column: bt-30-1-98-supple2.xlsx-GO_BP-Unnamed_1063

Genes (89): ABHD6, ACAD10, ADGRB3, AFAP1L2, ANGEL2, ANGPTL6, AP1AR, ATOH8, ATP6V1B1, BAIAP2L1, BAIAP3, BANK1, BCR, BFAR, BNIP2, BOK, CAPN3, CASP1, CBL, CD177, CD34, CFLAR, CHRFAM7A, DCLK1, DDRGK1, DYNC2I1, DZIP3, EDEM2, FAM161A, HTRA1, LAMTOR1, LIMD1, MAP2K1, MAP4K3, MAPKAPK5, MARCO, MEMO1, MIS18A, MYH14, NKX6-2, NOG, NTN1, NUDT18, ODAM, PDGFB, PIDD1, PIM1, PLAG1, PPARA, PRKAR2A, PRKCA, PRKCQ, PRSS8, PSMB4, PSMB6, PSMD10, PTPN9, PTPRK, RBM4B, RC3H2, REG1A, RGS3, RNF4, ROBO3, RPS9, RSPO3, SEC16B, SELENON, SFRP1, SHFL, SLC39A4, SLC4A9, SLC6A4, SLK, SLX4, SMC1A, SP1, STC2, TCF4, TERT, TLR9, TNFAIP3, TNFRSF1A, TRAF4, TSSK1B, UFD1, UGT1A4, VCP, XDH
Column: bt-30-1-98-supple2.xlsx-GO_BP-Unnamed_1064

Genes (87): AP5M1, ARID1A, ATP6V1B2, BMP6, BNIP3, CASP2, CAV1, CBLB, CCND3, CD81, CEP192, CHD7, CLMN, CPTP, CRLF1, CUL4B, CXCR5, DUSP22, DYNC2I2, EIF2A, FOXN1, HES4, HPF1, IKBKG, IL17D, IL23A, INAVA, KAT2B, KCNK5, KLK6, LGR4, LINGO1, LPCAT1, MAP2K2, MAP4K4, MAPK7, MCOLN1, MIXL1, MRPL39, MTMR9, NAA10, PCID2, PCM1, PELI2, PF4, PIH1D1, PIK3CD, PIK3R3, PLAC8, POLE3, POU4F1, PPARD, PPP1R9B, PPP6C, PRCP, PRKCZ, PSEN1, PSMD7, PTH, PURA, RET, RGS4, RNF6, RPL26, RPS13, SFRP2, SLC4A11, SNX4, SOX9, SPINT1, SPPL2B, SPSB3, TCF3, TCL1B, TFAP4, THEMIS2, TNFRSF1B, TRAF7, TRPA1, TSSK6, UGT1A1, UNG, USP47, VEGFA, WDR19, XRCC2, ZMYM4
Column: bt-30-1-98-supple2.xlsx-GO_BP-Unnamed_1065

Genes (87): ABCB11, ADIPOR1, AIMP1, APOL5, ARHGAP28, ARMCX3, ATG5, ATP10A, ATP6V0C, ATP6V0E1, AXL, BANK1, BEX2, BMP7, CAMKK1, CAPN6, CASP3, CNTNAP1, CUL4A, ENY2, FLVCR2, FNIP1, GCM1, H4C9, HAP1, HSP90B1, HTRA1, HYAL2, IFITM1, IL33, IMMP2L, MAGT1, MAP2K3, MAPK8, MCM10, NFKBIZ, NIF3L1, NUP133, NUP93, PDCD1, PELI1, PER2, PFKM, PICK1, PIK3CG, PINX1, PLA2G6, PLCG1, PLEKHN1, POU4F2, PPARG, PPP6C, PRKAR2B, PRKDC, PSMB5, PSMD9, PTGS2, PTPN11, PURB, RETN, RFX2, RGS7, RIPK1, RIPOR2, RNF31, RPS14, RPS3, SCARF1, SMPD3, SNCA, SOX10, SPP1, SPTBN4, TAF1C, TEAD2, TFDP1, TNNT1, TREM2, UBXN8, UGT1A3, UMODL1, VAV1, VIL1, WRAP53, ZEB1, ZFP36, ZMYM3
Column: bt-30-1-98-supple2.xlsx-GO_BP-Unnamed_1066

Genes (89): AGK, ALX4, ANO1, ANTXR1, APOL4, ARHGAP9, ARHGEF5, ATP6V1C1, ATP8B2, BMPR1A, BNIP2, BRSK2, C1QC, CAPZA1, CAV3, CCDC62, CD36, CDC45, CDH24, CUL3, DCUN1D5, DDX56, DEPDC1B, DNAJB14, DYNLRB1, FSCB, H2BC12L, HAND2, HDAC4, ITGA8, ITGB1BP1, LEPROT, MAP2K5, MAPK9, MMP26, NCBP3, PDGFRB, PEX2, PGR, PIK3R1, PLA2G10, PLCG2, PLXNA3, PMEPA1, POLDIP3, POLR2D, PPARD, PPP1R10, PRKAB2, PRKCD, PRKG1, PSMB6, PSMB7, PSRC1, PTHLH, PTPRA, PTPRZ1, RAPGEF2, RFX3, RGS10, RPS15, RPS6KA3, SBDS, SERPINH1, SHANK3, SLC39A10, SLC44A2, SLC4A4, SOD2, SPINK1, SRC, STRADB, TAF1B, TAX1BP1, TCF12, TFDP2, TNFRSF12A, TNFSF14, TRAF2, UBE3C, ULK4, USP14, USP47, VAV2, VTN, WNT3A, YBX3, ZIC3, ZMYM6
Column: bt-30-1-98-supple2.xlsx-GO_BP-Unnamed_1067

Genes (89): ADCY10, ADGRG1, ATP13A4, ATP6V0E1, AZI2, BAD, BBS1, BCL9, BMPR1B, C4BPA, CA2, CAMK1, CAMK2N1, CAPZA2, CCNH, CD151, CD74, CDC50A, CDH22, CPNE1, CREBZF, CROT, DNAH3, DPM3, DUSP22, EOMES, GCM1, GLIS2, HAP1, HERPUD1, IFT20, IRAK4, KLK10, MAP2K6, MAPK1, MAPK10, NDRG2, NR2F1, ONECUT2, OTUD7B, PAF1, PDCD2, PHB1, PIGR, PIK3R2, PLG, POLR2D, PPIA, PRB3, PRKCB, PSMD11, PSME1, PSME3IP1, PSMF1, PTPRD, RAE1, RFX4, RGS12, RHNO1, RNF31, RPS16, RPS19, SERPINB7, SLC48A1, SOD1, SOX2, SRC, SRD5A1, ST8SIA2, STK24, SUPT3H, TAF9B, TESC, TGFA, TMEM33, TNFSF13, TNR, TP63, TRIM5, TUBAL3, ULK1, UQCC2, USP6, VAMP8, VCL, WNT5A, ZDHHC16, ZDHHC4, ZMYM5
Column: bt-30-1-98-supple2.xlsx-GO_BP-Unnamed_1068

Genes (90): ACVR2B, ATP10D, ATP6V1E1, AXIN2, BBS2, BCAR3, BRCA1, C4BPB, CA9, CAMK1, CARMIL1, CD38, CREB3L3, DCAF1, DPY30, F2RL3, FOXH1, FOXRED2, FZD1, HES2, HIP1R, HYAL3, IFT122, JHY, KCTD5, KLF13, LACRT, LAMTOR1, LGI1, MAP2K7, MAPK13, MMP25, OFD1, PHF1, PIN1, PLEK, PLEKHG5, POLR2G, PPARG, PPP2R1A, PRCC, PRCP, PRKACA, PRKCD, PRKCG, PROK1, PRTN3, PSMB7, PSMB8, PSMD12, PSME1, PTPRF, PYM1, RECK, RGMA, RGS13, RGS2, RORA, RPL14, RPS17, RPS27A, SDAD1, SFTPD, SGPP1, SKAP1, SLC4A7, SLIT3, SLK, SNX4, SORL1, SOX5, SPOCK2, SRI, STRIP1, SULF2, TGFB1, TGFB2, TMEM79, TNFSF9, TP73, TRPM4, TSLP, UACA, URI1, USP2, VCP, WNT11, ZBTB7A, ZNF580, ZNF71
Column: bt-30-1-98-supple2.xlsx-GO_BP-Unnamed_1069

Genes (88): AIP, ANLN, AZU1, BAP1, BBS4, BCAR1, BMPR2, BORA, BRCA1, BTRC, CD81, CDHR1, CENPQ, CYTL1, DCP1A, DYNLL1, EIF2AK2, FAM20C, FBXL18, FERMT1, FZD8, GDPD5, KAT8, KLF4, KLHL22, KLHL24, LACRT, LEF1, LRIG2, MAP3K21, MAPK11, MYOT, NKD1, OGT, OVOL2, P4HTM, PDE1A, PDGFC, PHF2, PIAS1, PIH1D1, PIK3CA, PKD1, PLA2G2F, PPARA, PRF1, PROK1, PSAPL1, PSMB8, PSMD13, PSME2, PTPRG, RALGPS2, RBM4B, RGMA, RGS16, RIT2, RNF220, RORB, RPS19, RREB1, RTRAF, SARNP, SART3, SELENOS, SERPINF2, SFTPD, SLC12A5, SLC30A6, SMARCA5, SMPD3, SNAP23, SOCS3, SOS1, SOX9, SREBF1, TBC1D23, TGFB2, TGFBR1, TICRR, TMEM175, TNFRSF14, TNFSF14, TPH1, TSG101, USP10, VTN, WNT9A
Column: bt-30-1-98-supple2.xlsx-GO_BP-Unnamed_1070

Genes (88): ABHD14B, ADAP2, AHI1, ANGPT4, ARHGAP17, ASAP3, ASIC4, ASRGL1, BAD, BDKRB2, BOK, BRAF, BRSK2, CASP5, CDC45, CDC50A, CDK5RAP1, CEMIP, CER1, CFLAR, CUL3, DCLRE1C, DCTN5, DNAJC3, ERO1B, FYRD1, GFI1B, KCNH7, KDM2B, KMO, KNDC1, LMO4, LOXL4, LRFN2, MAGI2, MAP2K6, MAP9, MRPS21, MYDGF, MYOZ1, NCK2, NR1D1, OPRPN, PDP1, PDXP, PIK3CB, PKD2, PLA2G12A, PLEKHO1, PLS1, PPP2R1B, PPP2R3C, PRKCH, PSMB9, PSTPIP2, PTPRK, RASSF2, RGS9, RHO, RIOK2, RIPK2, RNF6, RORC, RPS21, SCARB2, SEC61A2, SERPINB9, SHC1, SMARCA2, SOX10, SREBF1, STRADA, TAF7L, TGFBR1, TH, TIMM29, TMEM106B, TNKS, TRIM36, TRPC5, TTC3, UMODL1, USP34, USP8, VEZF1, VMA22, WAS, WRN
Column: bt-30-1-98-supple2.xlsx-GO_BP-Unnamed_1071

Genes (86): ACSBG2, ACTN2, ADGRB1, APPL2, ATG13, ATP6V1E2, CAPZB, CASR, CBL, CCP110, CD38, CD40, CKLF, CLEC7A, DIABLO, DMRT3, DOCK10, FADD, FEM1A, FOXL2, FOXN1, GRK1, HDAC3, KBTBD8, KNDC1, LUZP1, MADD, MAP6D1, MASTL, MRPL12, MXD3, NLE1, NOG, PDE3A, PDGFC, PIK3CB, PIK3CD, PKHD1, PLXNA1, PPARD, PPAT, PPID, PPP1R1A, PPP2CA, PRKCB, PRKCE, PRKCI, PRL, PRLR, PSMB10, PSTPIP1, PTAFR, PTPRM, RAX2, RBM38, RGN, ROBO1, RPS24, S100A1, SERPINB12, SETD3, SHH, SLC25A14, SLIT2, SMARCC1, SNX6, SOAT2, SOX11, SPATA22, SPRTN, SPSB1, SRF, SSH2, SST, THBS1, TRPC6, TSPO, TWSG1, USP17L24, USP6, VANGL2, VPS13D, WIPF1, WWOX, XDH, XRN1
Column: bt-30-1-98-supple2.xlsx-GO_BP-Unnamed_1072

Genes (88): AGTRAP, APPL2, ARID4B, BAG5, BCAS3, BECN1, BOLL, BRIP1, CACNA2D3, CASQ1, CAV1, CAV3, CD40LG, CHPF2, CLDN1, CLIC3, CTNNBIP1, DAZAP2, DDR1, DDX41, DERL3, FZD9, GALR2, GALR3, GP6, HAUS7, HDAC4, KAT2B, LAT2, LHX2, LYRM7, MAP2K1, MPV17L2, MTA1, NKX1-1, NLGN4X, P2RY12, PCID2, PID1, PIK3CD, PIK3CG, PLA2G1B, PLA2G2F, PLXNA2, PPARG, PPP2CB, PRG2, PRKCH, PRLR, PRMT7, PRNP, PRPF40A, PSEN1, PSENEN, PSRC1, PTAFR, PTEN, PTGER3, PTPRO, RAB3A, RIOK3, RIT2, RNF34, ROBO2, RPS26, RPS6KA1, RPS6KA5, S100A8, SCRT1, SERPINB11, SOX15, SRC, SRGAP3, SRMS, SSTR1, ST6GALNAC5, SYNPO2L, TANC1, TEAD2, THRB, TOP2A, TRIM62, TSC1, TTBK1, USP17L5, YWHAE, ZDHHC18, ZFYVE19
Column: bt-30-1-98-supple2.xlsx-GO_BP-Unnamed_1073

Genes (86): ABI3, ADGRV1, AFAP1L2, ARHGEF10L, ASXL2, ATR, BHLHE40, BRAF, CASQ2, CBLN1, CCDC88A, CD244, CD47, CD84, CEP76, COX19, EVI5, FBXO11, GOLPH3L, H3C1, IL17RB, ING5, IP6K2, IQSEC1, KHSRP, KIF20B, LATS1, LSM10, MAP2K5, MYOCD, NFATC2IP, NPHS2, NSD2, NUMBL, OGT, P4HTM, PAPLN, PARD3, PDCD5, PER2, PHIP, PIK3R1, PKD2L1, PLA2G2A, PLXNB1, PNPLA4, PRIM1, PRKCD, PRKCI, PRKD1, PRNP, PSEN2, PSMC1, PTBP1, PTK7, PTPRS, RAB33B, RABGGTA, RAD17, RAE1, RB1CC1, RCN3, RETSAT, RLN2, RNF144A, ROCK1, RPS27, RPS6KA3, RUNX2, S100A9, SHH, SLC4A10, SMOX, SNAI1, SORBS2, SP1, SREBF1, SSTR2, SYTL2, THY1, TIGAR, TNFRSF18, TOP2B, TRIM41, TULP3, UBA52
Column: bt-30-1-98-supple2.xlsx-GO_BP-Unnamed_1074

Genes (88): ACKR3, ARHGAP15, ATAT1, ATOH8, ATP6V1E2, BANK1, BRAF, CAPN2, CBX2, CCNB1, CD48, CDK1, CDK12, CEND1, CEP55, CNOT11, CRTC3, DHX29, EDEM3, EIF2AK2, ELOVL2, FEZ2, H3C4, HS6ST1, IL18RAP, IL36G, IL38, INTS13, JAM3, JPH3, JPH4, KIF14, LCMT1, MED1, MYO18B, NDUFB11, NLGN2, PAX8, PCDH20, PDLIM7, PIK3R2, PKP4, PLA2G5, PLEKHN1, PLXNB3, PPP2R5A, PPP2R5B, PRKCG, PRKCQ, PROX1, PSMC2, PTEN, PTGER4, PTPRZ1, PXK, RABGGTB, RAP1A, RIC8A, RP1, RPS27A, RPS28, RUNX1, S100A12, SCN3B, SLC5A6, SMURF1, SNRPA1, SNX3, SPINT1, SSTR3, SSTR4, STAB2, SYNGR1, TCAP, TIAM1, TMEM67, TMPRSS4, TMSB4Y, TNFSF11, TOMM20, TOP3A, TRAPPC6A, TWIST1, UBB, USP8, VPS25, WNT5A, ZC3H10
Column: bt-30-1-98-supple2.xlsx-GO_BP-Unnamed_1075

Genes (88): ACOX2, ADTRP, ATP5IF1, ATP6AP1, AUH, BAX, BIRC7, CACNA1I, CAV1, CDK5RAP3, CLTRN, CNOT9, CORO1B, DDX60, DMAC1, DYDC2, EED, ESPN, FBXW7, FEZ1, FZD5, GULP1, H3C3, HGS, IFT80, IKBKE, IL36G, IL36R, INPP5K, ITGB1BP1, JAGN1, LGMN, LIME1, MAGEL2, MCU, MIDN, MTRF1L, NME8, OXSR1, P2RY12, PARVA, PCGF1, PIN1, PIP, PKN1, PLAUR, POF1B, PPP1R2, PRIM2, PRKCE, PRKCZ, PRMT6, PROK2, PSMC2, PSMC3, PSRC1, RAC3, RARA, RASAL3, RCN3, RGN, RNF40, RPGR, RPUSD4, RREB1, RRN3, RUNX1, SAA1, SAFB, SOD1, SRC, SSBP1, SSTR4, STAT1, THAP12, TIMP2, TNFSF14, TNFSF4, TOX2, TP53, TRIM39, TTYH1, UBC, UMODL1, VPS11, XBP1, ZEB2, ZRANB3
Column: bt-30-1-98-supple2.xlsx-GO_BP-Unnamed_1076

Genes (85): ACOX3, ATP6V0D1, ATRX, BAD, BRCA1, CACNA1H, CASP8, CAV3, CCAR1, CCNB3, CCR2, CD9, CUBN, CUL1, CYP2W1, FGFBP1, FOXP2, FRMD7, H3C6, HRK, IFT56, IL18R1, IL20RB, ITGA8, KEAP1, KIF16B, KMT5C, MAD1L1, MAGI2, MAVS, MRS2, MUL1, NCK2, NEUROD4, NKX2-1, NRIP3, OASL, OGT, PECR, PIP, PKD1, PLCL1, PPM1A, PPP1R15B, PPP1R3C, PPP2R1A, PPP3CA, PRKDC, PRL, PRR5, PSAP, PSENEN, PSMC3, PSMC4, PUS7, RAG1, RAPGEF2, RARB, RELN, ROCK1, RPL24, RSF1, RSPO3, RXRA, SART1, SERPINB12, SERPINB3, SIPA1, SLC7A7, SOCS5, SORD, SSTR5, STAT3, STK3, TMEM165, TMEM259, TNFRSF12A, TNFSF12, TP73, TRPM4, TSHZ3, UBA7, WDR77, XRCC5, YTHDC1
Column: bt-30-1-98-supple2.xlsx-GO_BP-Unnamed_1077

Genes (89): ABRAXAS1, ACTL6A, ACVRL1, ADAM9, AHI1, AIFM1, ANKRD53, AP4M1, ASNSD1, ATXN1, AZU1, B4GALT6, BCHE, BCL11B, BMP2, BPNT2, CACNA1G, CBFB, CD59, CD84, CDH1, CFAP44, CNOT12, CYP26B1, DYRK3, ELOVL3, FA2H, H3C11, HIRIP3, IKBKG, KLHL15, LATS1, LIN7C, MAEL, MAPK7, MICAL3, MIF4GD, MT4, NECTIN1, NR2E1, NUP58, OXR1, PEG3, PIK3R3, PIP4K2B, PITX1, PJA2, PKD2, PLEKHG6, PPP3CB, PRKAA1, PRNP, PSMA1, PSMC4, PSPH, PTH, RAB20, RARG, RIMS2, RORB, RREB1, RXRB, SELENOS, SEMA7A, SERPINB11, SERPINB4, SHC3, SLC22A11, SLC35F6, SLC7A6, SOS1, SPTBN5, SRF, STIM1, STK4, TLR9, TNFRSF4, TNFSF14, TPD52L1, TRIAP1, TWSG1, UBE2A, VCPKMT, VPS18, WFDC8, YES1, ZC3H15, ZFP36L1, ZNHIT6
Column: bt-30-1-98-supple2.xlsx-GO_BP-Unnamed_1078

Genes (87): ACOD1, ADTRP, AJUBA, ANGPT4, ARHGAP10, ARHGEF2, ATXN2, AVP, B4GALT5, BEX1, BEX4, BRAF, C1QA, CCDC3, CEACAM1, CEP295, CHRNA6, CTDSP1, CUL7, DERL3, DOT1L, ESRP1, GABRQ, GCM1, GSKIP, H3C8, HAND1, IRX3, LRRC14, LRRC7, LURAP1, MAPK8, MRPL50, MYLK2, NEK4, NLRP2, OPN1SW, PAPLN, PITX2, PKHD1, PLA2G6, PPP1R1B, PPP3CC, PRKAA2, PRKCA, PRKCI, PRPF3, PSAP, PSEN1, PSMA2, PSMC5, PTAFR, PTGS2, PTN, RAB11A, RAE1, RASAL3, RASGRF1, RB1, RGN, RRN3, RUNX1, RXRG, RYK, SARS2, SERPINF2, SIX4, SLAMF1, SLC12A8, SLC24A3, SOCS1, SOCS3, SOX3, STAR, STK11, TELO2, TESC, TET1, TNFSF10, TPR, TRIM25, TRIM62, TUBA4B, TWSG1, UBE2B, ULK2, VNN1
Column: bt-30-1-98-supple2.xlsx-GO_BP-Unnamed_1079

Genes (85): ACE2, ACTR10, ADAM9, AMIGO1, ARID4A, ATP23, BAIAP2L2, BDKRB1, BDNF, BICD1, BIN2, BOK, C21orf91, CALCOCO1, CAMK1, CASR, CCDC8, CCL1, CDC14B, CDC6, DCAF11, DEPDC1B, EIF2B4, FGF18, GDPD2, H3C12, HAVCR2, HDAC8, IRS2, IRX1, KLHL22, LAMTOR1, LMO4, MTMR6, MYDGF, NECAB2, NEURL1, NLGN2, NTN1, OTULIN, PDE1B, PITX3, PKNOX1, PLK1, PPAT, PPP1R3B, PPP1R7, PPP2R5B, PPP3R1, PRKAB1, PRKACA, PRKG2, PROX1, PRUNE1, PSEN1, PSMA3, PSMC5, PSMC6, PTBP1, PUM1, RASSF9, RNF185, SAFB, SEMA3E, SESN2, SLAMF1, SLITRK6, SPATA2, SRY, STAT1, STK3, STXBP1, SYNJ2BP, SYVN1, TNR, TP63, TSG101, TWNK, TYROBP, UBE2D1, UCKL1, VAMP3, WNK1, WNT3A, ZNF175
Column: bt-30-1-98-supple2.xlsx-GO_BP-Unnamed_1080

Genes (88): ABCC8, ARHGEF2, ATP6V0D1, AXL, AZGP1, BARX2, BBS4, BCCIP, BDKRB2, BMP4, BTAF1, CACNG8, CALB1, CASP9, CBL, CCL3, CD3E, CD74, CDC14A, CDK1, CHRNA10, COG7, CUL5, DCHS1, DYRK2, EIF2AK3, EIF2B3, ENC1, FBH1, FBLIM1, GPR174, H3C10, HAP1, HORMAD1, IFT140, KCNK17, KDM5A, KIF14, MAP2K6, MAPK9, NCAPG2, NEIL1, NEMF, NMRK1, NPLOC4, NRP1, PARP10, PDE4B, PF4, PKD1, PLA2G1B, PPA1, PPP1CC, PPP2R5C, PPP5C, PRKAB2, PRKAG3, PRKCZ, PRKD1, PSMA4, PSMD1, PTCH1, PTK2, RAB11A, RETN, S100A6, SALL2, SLC12A5, SLC2A3, SOX9, STAT3, STK4, SYT13, TAOK2, TCAP, THADA, TLCD3B, TOP2B, TREM2, TRIM46, TTK, UBA7, UBE2D2, WDR33, WDR70, ZC3HC1, ZFP36L1, ZP3
Column: bt-30-1-98-supple2.xlsx-GO_BP-Unnamed_1081

Genes (89): ACTN2, AIP, ALS2, AMOTL2, ANKH, ANKRD27, ATP6AP1, ATP6V0B, ATPAF2, BHLHE41, BTC, CACNG7, CAV1, CCL3L1, CD79A, CDC25B, CDK10, CDKL5, CHRD, CLN6, DGAT2, DMRT3, DNAJB12, EIF2B2, ENY2, ERBIN, FBH1, FHOD3, FZD5, GTPBP2, H3C2, HAND2, HECW2, HYAL2, IFNK, IFT70A, KIDINS220, LGMN, LGR4, LMO4, LONP2, LRRC8C, LZTS3, MAP2K5, MAP4K3, MTFP1, NDUFAF2, NSUN3, PCDH15, PFKM, PID1, PKD2, PLCZ1, POLR2E, PPP1R8, PPP3R1, PRKACA, PRKACB, PRKCD, PRKCQ, PSMA5, PSMD2, PSMD6, PTEN, RS1, S100A9, SALL1, SEMA4C, SIGIRR, SLC16A3, SLC2A5, SLIT2, SOX15, STAR, STAT5A, SYNGAP1, TBC1D17, TBX20, TMEM100, TP73, TPST2, TTN, UBE2D3, UBXN11, UBXN6, UCN, VPS18, WFDC8, YBX3
Column: bt-30-1-98-supple2.xlsx-GO_BP-Unnamed_1082

Genes (89): ACSM5, AKR1B10, BANK1, BMP4, BMP5, BUB3, C3, CAV3, CBLN1, CCL5, CD34, CD79B, CFAP43, CFLAR, CHD8, CX3CL1, EIF2B5, ESYT3, GPAM, GPRC5A, GPRC5C, GRTP1, H4C1, HELZ2, HTRA1, IQGAP1, IST1, KCTD9, LHX2, LRRC7, MAP2K6, MAVS, MTDH, MYADM, NDFIP1, NOLC1, NXT2, OCIAD1, OXSR1, PCIF1, PDE4D, PGR, PIDD1, PIWIL2, PJA2, PKNOX1, PLCB2, PML, POLR2F, PPARG, PPM1D, PPP1R15B, PRDM12, PRKACG, PRKCE, PRNP, PRPF40A, PSMA6, PSMC6, PSMD3, PTGDR, RAB3A, RAB7A, RBBP7, RHBDD1, RHOT1, S100B, SLAMF8, SLC39A13, SLC9A7, SOCS3, SORT1, SP3, STAT1, STAT5B, STK10, SYT4, TBC1D2, THOC5, TMEM231, TPST1, TRADD, TRPA1, TUBA4A, UBE2E1, UFD1, UFM1, ULK1, UNK
Column: bt-30-1-98-supple2.xlsx-GO_BP-Unnamed_1083

Genes (88): ACTN1, ALOXE3, AREL1, ATP6V0E1, AURKB, BCL10, BCO2, CASK, CCL14, CD6, CD81, CDK5R1, CEP63, COLEC11, COX7A2L, CPNE6, CUL7, DMAP1, EIF2AK2, EVL, FBXW7, FGF19, FIZ1, GOLGA8O, GPATCH3, GPR65, GPRC5A, LGALS7B, LRRC4C, LRRC8A, MADD, MAPKAPK5, MYO3A, NLGN2, NRP1, P2RX6, PDP1, PDXP, PHB1, PIAS4, PKP1, PLCB3, PNPT1, POLR3B, PPP1CA, PPP1R10, PRKCI, PRKCZ, PRTN3, PSMA7, PSMD1, PSMD4, PTGER2, PWWP3A, QSOX1, RAB11B, RAB13, RAB6C, RBBP8, RBM26, RNF31, ROCK2, RPTOR, RUNX1, SAA1, SCGB1A1, SCN1B, SDHAF2, SLC7A2, SOX7, SPAG1, SPOCD1, STAT3, STK11, TACR2, TCIM, TCTN1, TFPI2, TMCO6, TRPC5, TRPM4, UBE2G1, URGCP, USP5, VMA22, WNT4, ZFP36L2, ZGPAT
Column: bt-30-1-98-supple2.xlsx-GO_BP-Unnamed_1084

Genes (87): ADAM17, ARHGAP18, ARHGAP28, ARHGEF7, AVP, BRK1, CASP8, CAV2, CCDC6, CCL18, CCL19, CFLAR, CHP2, CSNK1G1, CUEDC2, DCDC2, DCHS1, DHX33, DNAJC3, DUS1L, EIF5A2, ELP3, FAT4, FERRY3, H4C4, HM13, KCNQ4, LZIC, MAEL, MAPK1, MASTL, MATR3, MKNK1, MYOM1, NPS, NR1H2, OXSM, PDGFRB, PHF1, PKMYT1, PLA2G1B, PLCL1, PLSCR3, POLR2H, POLR3E, POM121, PPAT, PPID, PPP3CA, PRKACB, PSMD2, PTGER4, PTK6, PTPN6, RAB11B, RAB29, RAC1, RBL1, RCC2, SAG, SLC11A1, SLC7A10, SLC9A1, SPAG4, SSH3, STARD3NL, STAT5B, STC1, STK16, STX4, TBX4, TMEM129, TMSB10, TNFRSF19, TNFRSF25, TNFSF15, TNRC6C, TRPC6, TTBK1, TUBG1, UBASH3B, UBE2G2, UGGT1, UNC79, USP14, YOD1, ZEB2
Column: bt-30-1-98-supple2.xlsx-GO_BP-Unnamed_1085

Genes (87): AFAP1L2, AGTRAP, AIMP2, AJUBA, ANO1, AP1AR, AP3D1, ARHGEF5, BMP7, CAV1, CCK, CCL19, CCL21, CDADC1, CDK13, CENPL, CEP70, CYP4F2, DNAH11, EED, GAB2, GPR37L1, H4C6, HAP1, HAT1, HVCN1, IFNK, KCNT1, KLHL21, LIMA1, MAGED1, MAPK1, MAPK3, NDE1, NEUROD6, NHERF1, OPN1MW2, PAK6, PCDHB16, PHF2, PIGT, PIP5K1A, PKIA, PKN1, PLAG1, PLCG1, POLR2K, PPP2CA, PRDM13, PSMB1, PSMD3, PSMD5, PTGFR, PTPN11, PTTG1, RAC2, RBP3, RGN, RIPK4, RNF26, RRAGC, RUNX2, SCT, SESTD1, SLC30A10, SLPI, SPAM1, SPHK1, STAT6, STK11, STRADA, SYNJ2BP, TAF9, TESPA1, TET2, TEX11, TNFSF14, TRPV5, TSC1, UBE2H, ULK4, USF1, USP14, USP44, VPS35, WDR35, XCL2
Column: bt-30-1-98-supple2.xlsx-GO_BP-Unnamed_1086

Genes (86): ACP3, ADAMTS2, AKT1S1, BCAP29, BTRC, CAV1, CCAR2, CCDC68, CCL21, CD14, CDC20, CDK5R1, CX3CL1, DHX58, ELMO1, EXOC1, EZR, FARP2, FOXL2, G6PC2, GTSE1, H2AC12, H4C12, KCNQ5, KHSRP, KRIT1, MAML3, MAPK3, MEIKIN, NAF1, NDC1, NMI, NRXN3, PALB2, PGLYRP4, PIGG, PIK3R1, PIK3R3, PIP5K1B, PKN2, PLAGL1, PLCG2, PLSCR4, PMEPA1, POLR2L, PPP5C, PRDM16, PRLR, PRMT6, PSMD4, PTH, RABEP2, RAC3, RBP4, RGN, RNMT, SACK1D, SCAF11, SCTR, SERPINB7, SLC6A5, SLF1, SMO, SNAI2, SPHK2, SSNA1, STIM2, STRADB, SULT1A3, SULT1E1, SUPT3H, SYK, SYT8, TAF9B, TAOK1, TESC, TIMM50, TLR9, TMEM38B, TNFSF11, TNFSF12, TRPM7, TRPV4, TULP1, UBE2I, UBQLN4
Column: bt-30-1-98-supple2.xlsx-GO_BP-Unnamed_1087

Genes (83): ADAM15, ADAM17, ADAMTS12, APLN, APPL2, ARRDC3, ATP6V1F, BCHE, BMX, C1orf35, CAAP1, CAMK1D, CAV3, CCL1, CCL24, CD40, COX7A2L, DDX60, DPP10, DPY30, DUSP22, E2F8, ELOVL2, ERRFI1, F2RL3, GAB2, H2BC12, H4C11, HIRA, HMHB1, IKBKG, INAVA, ITGB1BP1, KIAA0319, KLF7, LATS1, LRRC49, MAPK8, MYOM1, NLGN3, OPN1LW, PARL, PDGFA, PDK1, PELI1, PIDD1, PIK3R2, PIP4K2B, PLAA, PLAGL2, PPP1CB, PPP2R1A, PRDM15, PRKAG1, PRKD1, PRKRA, PRNP, PSMB2, PSMD5, PTGS2, PTPN11, RAD54L, RASSF7, RELN, RIPK1, RNF10, RUNX3, SDC2, SNAP25, SPINK1, SPSB4, STIM1, TCF7L2, TCHP, TPCN1, TUG1, TULP3, UBE2L3, VAMP2, VIM, WASL, WNT3A, ZNF350
Column: bt-30-1-98-supple2.xlsx-GO_BP-Unnamed_1088

Genes (86): ADAM9, ASH1L, ATP6V1G2, AVPR1A, BAD, BCL11A, BID, BOD1, CAMK1, CASQ1, CCL2, CD177, CDKAL1, CDKN2AIP, CNOT9, COA8, COPB2, COPS3, CRPPA, CSRP3, CYBC1, EIF4EBP3, FAM20C, FASTKD4, FGD3, FKBP6, FZD3, G6PC2, H4C3, HCN3, JOSD1, KIF20B, KLF4, LACRT, LAMTOR3, LRIG2, MACROH2A2, MAP3K7, MAPK11, MYOM2, NPAS3, NRXN1, NXF3, OSGEPL1, PDGFB, PDK2, PGLYRP4, PIN1, PLA2G6, PPP1CC, PROC, PRSS8, PSMB3, PSMD6, RAP1A, RAP2C, RBM3, RCVRN, RIN3, RIPK1, RNF146, RUNX1, SDC4, SIGLEC1, SLC52A1, SLF2, SMDT1, SMG8, SMYD2, SNCA, SPINK2, SSH1, STK3, SYNJ1, TBC1D23, TBXT, TCF21, TNFSF11, TNFSF14, TREM2, TRPV1, TTC19, TYMS, UBE2V2, WDR48, WNT3A
Column: bt-30-1-98-supple2.xlsx-GO_BP-Unnamed_1089

Genes (87): ACKR4, ACTN2, ARHGEF7, ATP6V0A1, AXL, BLM, BOD1, BRSK1, CACHD1, CAMK2N1, CBX4, CCL3, CDC25A, CDK13, CEP72, CHMP4C, CSRNP3, CTNNBIP1, CXCL6, DGKI, DNAAF5, DYNLL1, EIF3B, FNIP2, GOLPH3L, GRHL3, H4C8, HINT2, HMGN3, HTR3B, KCNH7, KLHL6, LIMD1, MAGI2, MAPK10, MOSMO, NCK2, NTN1, NXF2, PDPR, PDZD7, PITX1, PLA2G10, PPP1R9A, PPP2R3C, PRDM11, PRDX2, PRKCQ, PRODH, PSAP, PSMB4, PSMD7, PSPH, PTK2, RAP1GAP, RBM4, RDH5, RIF1, SASH3, SDCBP, SERPINF2, SFPQ, SHARPIN, SOD1, SOX2, SPINT1, SRGN, SRSF11, STC2, STK4, TAC1, TAL1, TERF2IP, THSD7B, TMBIM4, TNFSF12, TNFSF13, TRAF4, TRIL, TRIM5, UBB, UBE3A, ULBP3, VTN, YTHDC1, YTHDF1, ZP4
Column: bt-30-1-98-supple2.xlsx-GO_BP-Unnamed_1090

Genes (86): ACKR3, ADAM15, ADAM17, AURKA, B3GNT5, CALM1, CCL3L1, CCND1, CELSR1, CLPP, CTNNBL1, CUL4B, CXCL12, DEFB103B, DERL3, DNAJC10, DOCK7, EIF3C, FERMT1, FGF18, GLP2R, GRHL2, H4C2, INTS13, JCAD, KIDINS220, LOXL3, LXN, MAP4K4, MAPK10, MUL1, NDUFAF2, NLRP12, NOD2, NPFF, PDGFC, PDGFRA, PITX2, PJA2, PLEKHB2, PLN, PLP1, PLPPR4, POR, PPP1R3D, PPP2R1B, PRKCD, PRPH2, PSMD8, PTAFR, PTPRA, PTRH2, RAP2A, RASIP1, RFXANK, RHOT1, SAPCD2, SLC24A1, SLC25A14, SLC2A9, SLC4A5, SLC7A14, SLX4, SOS1, SOX9, SPHK1, SPP1, SUMO1, TBCD, TFB2M, TMBIM6, TNFRSF19, TNFSF12, TNKS, TRIM15, TRIP11, TRMT10C, TSPYL5, TWSG1, UBB, UBE2B, UBE2L6, USP15, WNT3, XCL1, YEATS4
Column: bt-30-1-98-supple2.xlsx-GO_BP-Unnamed_1091

Genes (86): ABHD17A, ACAD11, ACTN2, ACTN4, ANO8, ATXN3L, AURKB, AVP, BECN1, BLOC1S5, CCL4, CCNB1, CCNL1, CDC27, CDKL5, CHMP3, CHRNA10, CNOT12, CUL2, CX3CL1, DOC2B, DST, EIF3D, ETAA1, FBXW7, FEZF2, FIG4, IL23A, IRF2BPL, KALRN, KLF9, KNDC1, MAP2K1, MESP1, MICAL2, MYOT, NAF1, NLRP12, NLRX1, NR1H4, NRP2, OGT, PAK5, PARP9, PGLYRP1, PITX3, PKD2L1, PLSCR1, PMAIP1, POF1B, POU1F1, PPM1A, PPP2R2A, PRKAA1, PRKAR1A, PRKCE, PROP1, PRR5, PSEN1, PTCH1, PTPRB, PTPRD, RARA, REL, RGR, RNF34, RPL23, RPTOR, RTN4, SARS2, SH3RF1, SLC16A7, SLC30A10, SOX4, SPPL2B, SRC, SRSF1, TAOK2, TCEA1, TERT, TNFSF9, TP63, UBE2D1, UBE2V2, UCHL1, WNT5A
Column: bt-30-1-98-supple2.xlsx-GO_BP-Unnamed_1092

Genes (86): ABITRAM, ACVR1, ADAM23, ALS2, ATP6AP1, ATP6V1E2, ATR, CASR, CCL5, CDKL1, CGN, CHFR, CHRNA9, CLEC2B, DALRD3, DCUN1D2, DRC1, DYNLL1, EIF3H, GALNT11, GREB1L, GSDMD, H4C5, HDAC7, KCNAB3, LGMN, MAP2K2, MAPKAPK2, MAPKAPK5, MYADM, NAA11, NRP1, PEA15, PHF14, PKD1, PPM1A, PPP2CA, PPP3CA, PREX2, PRKAA1, PRKCZ, PSEN2, PSMB5, PSMD9, PTEN, PTOV1, PTPN3, PTPRC, PTPRN, PTTG1, RARB, RELA, RGS4, RPL23, SDCBP, SELENOS, SFPQ, SHLD2, SKAP1, SLA2, SLIT2, SOX11, SPAM1, SPIRE2, SRD5A1, SRSF2, STK11, STYXL1, TAF1, TBPL1, TBX20, TCP1, TGFA, TNFSF18, TSPYL5, TUBB1, TWSG1, UBE2E1, UCHL1, UCHL3, USP11, USP3, WASF1, WASHC5, WNT7A, ZDHHC7
Column: bt-30-1-98-supple2.xlsx-GO_BP-Unnamed_1093

Genes (87): ADAM9, ARRDC1, AZU1, BIN3, CALR, CCAR1, CCL7, CDC20, CDC23, CDC42, CDK5RAP3, CFLAR, CHRNA10, CNOT12, CRIPTO, CUL3, CXCL12, DARS2, DDIT4, DDX60, DNAJC28, EIF4G3, ESRP2, EXOSC9, FANCM, FAR1, FGF18, H4C13, IRS2, KCNK13, KIF20B, KL, KMT5C, LPCAT1, LPCAT2, MAP2K3, MARVELD3, MBD3L1, MCU, MED12, MMS19, NCOA1, NOG, OTULIN, PCDHGA3, PDGFRB, PDK4, PHLDB2, PKD2, PLGRKT, PML, POU3F2, PPP3CB, PRKAA2, PRMT6, PSMB6, PSMD10, PTGDR, PTN, PTPRJ, PTPRN2, RAB25, RAPGEF2, RASGRF1, RELB, RGS16, SETD5, SLC33A1, SMURF1, SOX15, SPN, SRD5A2, SRSF3, STAP2, SULT2B1, TAF7, TBCK, TGFB1, TNN, TRIB3, TRIM63, UBE2E2, UCN, UFD1, USP9X, WASL, WNT10B
Column: bt-30-1-98-supple2.xlsx-GO_BP-Unnamed_1094

Genes (87): ACTL6A, ADAMTSL2, ADIPOQ, ALKBH7, ARHGAP44, ATP7A, ATP8B4, BRSK2, CAPN2, CBFB, CCL8, CD248, CD44, CDC34, CEP295, CHMP3, EPB41L4B, GAN, GJA10, GPATCH3, H4C14, HCN3, HMCES, IL33, ITGB1BP1, KCNK12, KLF5, KNL1, LHX5, MAP2K5, MRPL16, NECAB2, NRP2, ODAD1, PDPK1, PELI1, PKNOX1, PNPO, PNPT1, PPP1R2C, PPP1R9B, PPP2R1A, PPP2R2B, PPP3CC, PRDX2, PRKD1, PRKG1, PRNP, PROM1, PRR5, PRRX1, PSAP, PSMD10, PTGER1, PTPN1, PTPN6, PTPRN, PTPRO, PTTG1, RAB33A, RAE1, RB1, RHO, RIPK1, SCGB1A1, SDHAF2, SLC13A2, SLC4A4, SOCS6, SP3, SPOCK1, SRPK1, SYBU, TBC1D22B, TENT4B, TGFB1I1, THOC1, TNFRSF14, UBE2L3, UGT8, UPF1, VAMP7, WNT11, WNT3A, XPR1, ZNF335, ZNF703
Column: bt-30-1-98-supple2.xlsx-GO_BP-Unnamed_1095

Genes (85): AGBL4, APPL2, ASH1L, ATAD5, BAK1, BTC, CALCOCO1, CAPN3, CASS4, CAT, CCL11, CD1A, CDC42, CDK5R1, CDK5RAP2, CPSF4L, DIABLO, DPF2, EED, ENPP2, ENY2, FANCI, FEZ2, FRAS1, GEMIN8, GHRL, GPSM3, GRK1, HPS4, HYAL2, IL20RA, KLF4, LIMS2, MAP2K6, MAP3K7, MGARP, NOG, NR0B2, NRP1, NTN4, NUDT11, NUP153, PANX2, PLA2G1B, PLAA, POU4F1, POU4F2, PPM1B, PRKAA1, PROC, PSMD11, PTGER2, PTPRN2, PTPRS, RAB20, RAB28, RCC2, RIPK2, RND2, RTN4, RUVBL1, SEMA3E, SEMA3F, SEMA5A, SETDB2, SHOC2, SPI1, SPP1, SRY, SYNJ2BP, SYT7, TEK, TFB2M, TGFB2, TLR9, TNFSF13, TNKS, TRIB3, TRIP12, TSLP, USH2A, USP4, UVRAG, WNT9A, ZNHIT3
Column: bt-30-1-98-supple2.xlsx-GO_BP-Unnamed_1096

Genes (87): ALDH1A2, ASAH2, B2M, BAK1, BRCA2, CACNA2D2, CACNG7, CALM2, CBX8, CCL13, CCNJ, CDH1, CDH23, CFLAR, CLRN1, CORO1B, COX4I2, DGAT1, DOK3, EPB41L5, FEZ1, GBF1, GTF3C5, HDAC9, HSFY1, IFT74, IL20RB, KLF16, MAP2K7, MAPK1, MAPKAPK5, MFHAS1, MOB2, MVB12A, NADSYN1, NAV3, PABPC4, PBK, PDPK1, PLAG1, POU4F2, PPP2R2C, PPP3R1, PRKAA2, PRKACA, PRKAR2B, PROS1, PSMB7, PSRC1, PTPN11, PTX3, RAB1A, RAB9A, RBX1, RECQL5, REST, RGN, RLBP1, RPL23, SART1, SEC13, SFRP1, SLURP1, SOAT2, SPN, SPTA1, SRSF4, STARD13, SYK, TBX1, TERF2, TGFB3, TIGAR, TMEM70, TNFRSF6B, TP63, TREM2, TRIM62, TRNAU1AP, USP1, USP9Y, VCP, VPS35, WNT9B, WWOX, ZDHHC12, ZMIZ1
Column: bt-30-1-98-supple2.xlsx-GO_BP-Unnamed_1097

Genes (85): ADIPOQ, ALKBH1, APPL2, ARHGAP39, ASXL2, CCL14, CDC42, CEP290, CNOT8, DDX56, DNAJA3, DSN1, DYSF, EIF2AK2, EXOSC10, EZR, FADD, FCHSD1, GHRL, GOLPH3, GPAM, GTF3C3, HAMP, HYAL2, IFT140, INAVA, ITGB1BP1, JPH1, KAT2B, LDB1, LGR4, MAPK3, MASTL, MGARP, MTMR6, NCOA1, NPLOC4, NSMAF, NYX, OGT, OTOP2, OTUD7B, PAK5, PARD3, PARP14, PARP16, PELI1, PIAS1, PLAGL1, POLR2A, PPP2R3A, PRDM12, PRKAB1, PRKCQ, PRR11, PSEN1, PSMD12, PTGER4, PTPN11, PYGB, RAB3A, RAPGEF2, RFC1, RIPK1, S1PR4, SEC14L1, SFRP2, SLIT2, SPTA1, SRC, SRSF5, SSTR1, STK26, STMN4, SYAP1, SYT1, TAF3, TBX18, TERT, TGFBR1, THG1L, UVRAG, VASP, WT1, ZEB1
Column: bt-30-1-98-supple2.xlsx-GO_BP-Unnamed_1098

Genes (86): ACP3, ACVR1B, ALDH1A2, APLN, ATP6V0D1, AVPR1A, AXIN1, CCL15, CD244, CD80, CDC14B, COXFA4L2, CRADD, CREB3L1, DEFB103B, DENND4C, FIGNL1, FTHL17, FUZ, GFRA4, GJC2, GNPAT, GPR65, HAT1, HDAC10, KIF3B, KLF4, LHX2, MAP3K20, MBD5, MED1, MTSS1, NDEL1, NR4A3, PDGFC, PER2, PLAGL2, POLR2D, PPP2R5B, PPT1, PRDM13, PRKAB2, PRKCA, PRLR, PRR7, PSEN1, PSEN2, PSMB8, PSMD10, PSMD13, PTGFR, PTPA, PTPN1, PYGL, RAB11A, RAB3B, RAP2C, RCE1, RIC8A, RIMS2, RIPK1, RPL23, RPS6KA4, SCX, SLC38A5, SLC39A10, SLC4A5, SPTAN1, SRF, SRSF6, SSTR2, SYT4, TCF21, TFAP4, TGFBR2, TMEM106B, TNFRSF18, TNKS, TRIM27, UCKL1, USP30, VAMP3, VCAM1, VCP, VRK1, XDH
Column: bt-30-1-98-supple2.xlsx-GO_BP-Unnamed_1099

Genes (85): ACP5, ADI1, AICDA, APLN, ARB2A, ATP6V1F, ATXN7L3, AVPR2, BAP1, BCCIP, BECN1, BICD1, BPI, BRAF, CD1B, CD86, CDC123, CDK10, CEP63, CRIPTO, CUL7, DIAPH3, EZR, FMNL3, GPR65, ITIH5, KALRN, KIRREL1, KLF5, LRRN3, MAP2K1, MYOCD, NLRC4, PARVG, PECAM1, PEG3, PELI2, PEX26, PIGX, PLPP5, POLR2E, PPEF2, PPIL4, PRKCA, PRKCZ, PRNP, PROK2, PSMD13, PSME1, PTGES2, PTPN2, PTPRC, RAB11A, RAB5A, RAE1, RFX3, RIOK2, RIPK2, SELE, SERPINF2, SLC39A13, SLC46A2, SNAP29, SOX17, SPHK1, SRSF7, SSTR3, STARD7, TGFA, TGFBR3, TGFBRAP1, TMEM100, TMEM127, TNFRSF11A, TRIM24, TRIM39, TRIP12, TRMT61B, TRPV4, UBE4A, ULK2, VCL, WEE1, YY1, ZMIZ1
Column: bt-30-1-98-supple2.xlsx-GO_BP-Unnamed_1100

Genes (85): ACP4, ATP5IF1, ATP7B, BAD, BARHL1, BCL2, BRDT, CALM3, CBX4, CCL16, CCNK, CD19, CD1C, CDC23, CNOT8, CRIPTO3, DEPDC1B, EIF2B4, FADD, FBXW7, GALR2, GJC2, HAP1, HGS, IL17RD, IL18RAP, IWS1, KRIT1, LDLRAD4, LONP1, MADD, MAP2K3, MAP4K3, NCOA5, NMUR2, NSD1, NUAK2, P2RX6, P3H1, PIH1D1, PLA2G12B, PLSCR1, PPARG, PPP2R5A, PRKACA, PRKDC, PROX1, PSMB9, PSME2, PTGIR, PTPRC, PTPRJ, RAC1, RAE1, RFX5, RILP, ROM1, SAR1A, SCUBE1, SELP, SEMA3E, SERPINF1, SIRPG, SIX4, SLC25A38, SLC39A10, SLIT2, SOX14, SOX17, SOX18, SPHK1, SRC, TAL1, TGFB1, THBS1, THNSL2, TP53INP1, TRAPPC1, TXLNG, VEGFA, VIM, WNT5A, ZC3H12A, ZEB2, ZFP36L1
Column: bt-30-1-98-supple2.xlsx-GO_BP-Unnamed_1101

Genes (82): ARPC5L, BAD, BAX, BTBD18, CAMK1, CAV1, CCK, CCL17, CD1D, CDKL1, CEP290, CLTRN, DGAT2, ECHDC2, EED, EIF2B2, ERBIN, EZR, FAM20A, FAM3B, FBXO44, FMN2, GALR2, IL36R, KCNG4, KCNQ4, KLHL22, LGMN, LONP1, LRP11, MAP2K5, MAP4K4, MED1, MTMR2, NPLOC4, NPRL3, PF4, PHLDB2, PKIA, PLXNA4, POLR2F, POM121L2, PPOX, PPP2R5B, PPP3CA, PRKCB, PRPF39, PSMB10, PSME1, PTCH1, PTOV1, RAB9A, RAC3, REG1A, RGS2, RORB, RPL23, SART3, SELENOK, SEMA4A, SFSWAP, SGPL1, SLC12A9, SLC23A1, SLC39A10, SMOC2, SRF, ST14, STAT5B, STK26, TARBP2, TFAP2B, TGFB2, THY1, TMUB1, TRIB3, UXT, VIP, WNT10A, WNT10B, YOD1, YWHAH
Column: bt-30-1-98-supple2.xlsx-GO_BP-Unnamed_1102

Paper: PMC8724844 (part 128 of 138)
